Paper: PMC13801822
Source: Rummagene, which extracts columns of genes from supplementary tables. Genes are given as human symbols even where the study used another organism, and not in the table's order.

Column: v1.xml-Table_2-Gene
Genes (53): TBC1D1, PDLIM5, SLCO1A2, DNAAF8, LMTK1, NBN, GFER, DYNC2H1, DNAJC9, CCNJ, NMS, HCAR3, TKT, RBP4, MGAM2, XIRP1, RPL3L, NPTX1, MORN3, BCR, ZNF333, FNDC3A, RPUSD1, DIS3, SERAC1, METTL4, ZRANB3, CCDC170, DECR1, DOCK3, ZNF665, COQ10A, FAM161B, KRTAP13-1, YBX3, RESF1, KIR2DL1, DDX10, DTNB, HERC3, FAM124A, STXBP5, GPRC5A, RAPGEF3, EXOC6B, LSS, C11orf65, GGCX, GP6, GJA8, LILRB5, HSF2BP, CSMD1
